Paper: PMC7867147
Gene lists read by software from the paper's tables and supplementary files (Rummagene). Names were converted to human gene symbols, whatever the organism studied; row order is not kept.

Column: jcm-10-00533.nxml--Defective_Step_of_Thrombopoiesis
Caption: of an inherited platelet function disorder (IPFD) should be explored. IPFD are listed under **Table 2**  Inherited platelet function disorders: disorders in which platelet dysfunction is the dominant phenotypic feature independent of platelet countVPS33B VIPAS39RASGRP2CHS1UnknownPTGSAITGA2B, ITGB3GP4GP6GNASHPS1, ADTB3A, HPS3, HPS4, HPS5, HPS6, DTNBP1, BLOC1S3, AP3D1, BLOC1S6FERMT3P2RY12PLA2G4APRKCDPLAUTMEM16FTBXA2RTBXAS1
Genes (32): ACTN1, ARPC1B, CDC42, CYCS, DIAPH1, ETV6, FLI1, FLNA, FYB1, GATA1, GFI1B, GNE, GP1BA, HOXA11, IKZF5, KDSR, MECOM, MPIG6B, MPL, MYH9, NBEAL2, PRKACG, PTPRJ, RBM8A, RUNX1, SRC, STIM1, THPO, TPM4, TRPM7, TUBB1, WAS
